Gene lists read by software from the paper's tables and supplementary files (Rummagene). Names were converted to human gene symbols, whatever the organism studied; row order is not kept.

Genes (17): BDNF, CHRM1, CHRM2, CHRM3, CHRM4, CHRNA1, CHRNA10, CHRNA2, CHRNA3, CHRNA4, CHRNA5, CHRNA6, CHRNA7, CHRNA9, CHRNG, CTNNB1, GAPDH
Column: 41392_2024_1761_MOESM1_ESM.docx-0-Gene

Paper: PMC10920868
